Paper: PMC10791585
Source: Rummagene, which extracts columns of genes from supplementary tables. Genes are given as human symbols even where the study used another organism, and not in the table's order.

Column: 41587_2023_1737_MOESM3_ESM.xlsx-SKNMC_cells-Gene_Symbol
Genes (459): ABCE1, ABCF1, ACTA2, ACTG1, ADAR, ADARB1, AGO1, AGO2, AGO3, AHDC1, AHNAK, AIFM1, AIMP2, AKAP8, AKAP8L, ALYREF, ANKRD17, AP2B1, ARID1B, ATAD3A, ATXN2, ATXN2L, BAG4, BANF1, BCAS2, BCL11B, C11orf98, CAPRIN1, CBFB, CBX1, CBX3, CDC5L, CDKN2AIP, CDSN, CELF1, CENPV, CENPVL1, CHCHD3, CHD3, CHLSN, CIRBP, CIZ1, CKAP4, CLTC, CNOT1, CPEB3, CTNND2, DARS1, DAZAP1, DDX1, DDX17, DDX21, DDX24, DDX3X, DDX3Y, DDX5, DDX50, DDX6, DEK, DHX15, DHX30, DHX36, DHX9, DIMT1, DNAJA1, DNAJA2, EEF1A1, EEF2, EFTUD2, EIF3A, EIF3B, EIF3C, EIF3D, EIF3E, EIF3F, EIF3H, EIF3I, EIF3K, EIF3L, EIF3M, EIF4A3, EIF4G1, EIF4G2, EIF6, ELAVL1, EPRS1, ERLIN1, ERLIN2, EWSR1, FBL, FLI1, FLNA, FMR1, FNBP4, FUBP3, FUS, FXR1, FXR2, G3BP1, G3BP2, GATA4, GEMIN5, GIGYF2, GLYR1, GPATCH4, GTPBP4, H1-0, H1-1, H1-10, H1-2, H1-5, H2AC12, H2BC3, H3C15, H4C1, HACD3, HDAC2, HELZ, HMG20A, HNRNPA0, HNRNPA1, HNRNPA1L2, HNRNPA2B1, HNRNPA3, HNRNPAB, HNRNPC, HNRNPCL2, HNRNPD, HNRNPDL, HNRNPF, HNRNPH1, HNRNPH2, HNRNPH3, HNRNPK, HNRNPL, HNRNPM, HNRNPR, HNRNPU, HNRNPUL1, HNRNPUL2, HOXC11, HOXC12, HOXC13, HOXC9, HOXD13, HP1BP3, HSPA1B, HSPA1L, HSPA2, HSPA5, HSPA8, HSPD1, IARS1, IGF2BP1, IGF2BP2, IGF2BP3, ILF2, ILF3, IMMT, JPH1, KAT6A, KHDRBS1, KHSRP, KNOP1, KPNA3, LARP1, LARP1B, LARP4, LARP4B, LARS1, LBR, LENG8, LRRC59, LSM12, LSM2, LYAR, LYZ, MACROH2A1, MAP7D1, MATR3, MED1, MED10, MED11, MED14, MED16, MED23, MED24, MED27, MED30, MED4, MEX3A, MGST3, MOV10, MSH6, MSI1, MSI2, MTA2, MTDH, MTREX, MTX2, MYBBP1A, MYEF2, MYO1C, NCBP1, NDUFA9, NKX2-1, NKX2-2, NKX2-4, NMNAT1, NOP16, NOP53, NOP56, NOP58, NPM1, NUCLEOLIN, NUFIP2, NUMA1, NUP214, NUP62, NUP88, NUP98, OSBPL8, OTUD4, OTX1, PA2G4, PABPC1, PABPC4, PARP1, PAX7, PCBP1, PCID2, PDS5A, PGAM5, PHF14, PITX1, PKP4, PLEC, PLRG1, POLR2A, POLR2B, POLR2C, POLR2D, POLR2E, POLR2G, POLR2H, POLR2I, POLR2J2, POP1, PPP1CA, PRKDC, PRKRA, PRPF19, PRPF4, PRPF8, PRRC2A, PRRC2B, PRRC2C, PTBP1, PTDSS1, PUF60, PUM1, PUM2, PUM3, RACK1, RAE1, RALY, RARS1, RBFOX1, RBFOX2, RBFOX3, RBM14, RBM3, RBM39, RBM4, RBM47, RBM4B, RBM7, RBMS1, RBMS2, RBMS3, RBMX, RBMXL1, RFC1, RFC2, RFC3, RFC4, RFC5, RPL10, RPL10A, RPL10L, RPL11, RPL12, RPL13, RPL15, RPL17, RPL18, RPL18A, RPL19, RPL21, RPL22, RPL23, RPL23A, RPL24, RPL26L1, RPL27, RPL27A, RPL28, RPL29, RPL3, RPL30, RPL31, RPL32, RPL35, RPL35A, RPL36, RPL37A, RPL38, RPL4, RPL5, RPL6, RPL7, RPL7A, RPL8, RPL9, RPLP0, RPLP1, RPLP2, RPN1, RPN2, RPS10, RPS11, RPS12, RPS13, RPS14, RPS15, RPS15A, RPS16, RPS17, RPS18, RPS19, RPS2, RPS20, RPS21, RPS23, RPS24, RPS25, RPS26, RPS27, RPS28, RPS29, RPS3, RPS3A, RPS4X, RPS4Y1, RPS5, RPS6, RPS7, RPS8, RPS9, RPSA, RRBP1, RRP1B, RRS1, RSL1D1, RTCB, RTRAF, RUNX3, RUVBL1, RUVBL2, SAFB, SAFB2, SAMM50, SCAI, SCYL2, SERBP1, SF1, SF3A1, SF3B2, SF3B3, SFPQ, SKIC8, SKP1, SLC25A3, SLC25A5, SLC25A6, SLFN11, SMARCB1, SMARCC2, SNAP23, SNRNP200, SNRNP40, SNRPA, SNRPA1, SNRPB, SNRPD1, SNRPD2, SNRPD3, SNRPE, SNU13, SOX2, SRP72, SRPK2, SRPRB, SRSF1, SRSF10, SRSF12, SRSF2, SRSF5, SRSF7, SRSF9, SSBP1, SSRP1, STAU1, STAU2, STRBP, SUGP2, SUPT16H, SYNCRIP, TAF15, TARDBP, TCF20, TENT2, TIA1, TIAL1, TMPO, TNRC6A, TNRC6B, TOP1, TOP2A, TRA2B, TRIM28, TRIP12, TSLIG3A, TSLIG3B, TUBA1C, TUBB, TUBB4B, UBA52, UBAP2, UBAP2L, UBTF, UPF1, XRCC5, XRCC6, XRN1, XRN2, YBX1, YBX3, YLPM1, YTHDF1, YTHDF2, YTHDF3, ZCCHC3, ZCCHC8, ZFR, ZIC2, ZNF106, ZNF326, ZNF609

Column: 41587_2023_1737_MOESM3_ESM.xlsx-NCI-H446_cells-Gene_Symbol
Genes (470): ABCF1, ACTA2, ACTG1, ADAR, AGO2, AHDC1, AIFM1, AKAP8, AKAP8L, ALYREF, ANKRD17, AP2B1, ARHGEF2, ATAD3A, ATAD3B, ATXN10, ATXN2, BAG4, BANF1, BCCIP, BRIX1, C11orf98, CACNA2D1, CAPRIN1, CAPZA1, CBX3, CBX5, CDC5L, CDKN2AIP, CDSN, CELF1, CHCHD3, CHD3, CHD7, CHERP, CHLSN, CHTOP, CIRBP, CIZ1, CKAP4, CLTC, CUL1, DARS1, DAZAP1, DBN1, DDOST, DDRGK1, DDX1, DDX17, DDX18, DDX21, DDX24, DDX39A, DDX3X, DDX3Y, DDX5, DDX56, DDX6, DEK, DHX15, DHX30, DHX36, DHX9, DLX6, EEF1A1, EEF1B2, EEF1G, EEF2, EFTUD2, EIF2AK2, EIF3A, EIF3C, EIF3E, EIF3F, EIF3H, EIF3L, EIF4A3, EIF4G1, EIF5B, EIF6, ELAVL1, ELAVL2, ELAVL3, ELAVL4, ELN, EPRS1, EWSR1, EYA1, EZR, FAU, FBL, FIP1L1, FLNA, FLNB, FLOT2, FMR1, FOXA1, FOXG1, FTSJ3, FUBP3, FUS, FXR1, FXR2, G3BP1, G3BP2, GADD45GIP1, GAPDH, GEMIN5, GIGYF2, GNAI3, GNL3, GTPBP4, H1-1, H1-10, H1-2, H2AC12, H2AX, H2BC3, H2BC9, H3C15, H4C1, HDAC2, HDGFL2, HELZ, HERC2, HLTF, HNRNPA0, HNRNPA1, HNRNPA1L2, HNRNPA2B1, HNRNPA3, HNRNPAB, HNRNPC, HNRNPCL2, HNRNPD, HNRNPDL, HNRNPF, HNRNPH1, HNRNPH2, HNRNPH3, HNRNPK, HNRNPL, HNRNPM, HNRNPR, HNRNPU, HNRNPUL1, HNRNPUL2, HP1BP3, HSPA1B, HSPA1L, HSPA2, HSPA5, HSPA8, IARS1, IGF2BP3, ILF2, ILF3, IMMT, KARS1, KHDRBS1, KHSRP, KPNA2, KTN1, LARP1, LARP1B, LARP4, LARP4B, LENG8, LIG3, LIMA1, LMNB1, LOX, LSM12, LSM2, LYAR, MACROH2A1, MAP7D1, MATR3, MED1, MED12L, MED13L, MED14, MED23, MED24, MEX3A, MFAP1, MGP, MOV10, MSH6, MSI1, MSI2, MTDH, MTREX, MYBBP1A, MYEF2, MYH10, MYH9, MYL12A, MYL6, MYO1C, NACA, NAT10, NCBP1, NCBP2, NDUFA10, NDUFA9, NFIA, NFIB, NIFK, NKRF, NKX2-1, NOL6, NOL7, NONO, NOP16, NOP2, NOP53, NOP56, NOP58, NPM1, NR2F2, NUCLEOLIN, NUMA1, NUP214, NUP62, NUP88, NUP98, OTX1, PA2G4, PABPC1, PABPC4, PARP1, PCBP1, PCBP2, PCCA, PCID2, PDS5A, PEG10, PGAM5, PHB1, PHB2, PIP, POLDIP3, POLR1G, POLR2A, POLR2B, POLR2C, POLR2D, POLR2E, POLR2G, POLR2H, POLR2I, POLR2J2, POP1, PPP1CA, PPP1CC, PRKDC, PRKRA, PRPF19, PRPF8, PRPH, PRRC2A, PRRC2C, PRSS2, PSIP1, PSPC1, PTBP1, PUF60, PUM1, PUM2, PUM3, RACK1, RAD50, RAE1, RALY, RARS1, RBBP4, RBFOX1, RBFOX2, RBFOX3, RBM14, RBM28, RBM3, RBM34, RBM39, RBM4, RBM4B, RBM6, RBM7, RBMS2, RBMS3, RBMX, RBMXL1, RFC1, RFC2, RFC3, RFC4, RFC5, RNPS1, RPL10, RPL10A, RPL10L, RPL11, RPL12, RPL13, RPL14, RPL15, RPL17, RPL18, RPL19, RPL21, RPL22, RPL23, RPL23A, RPL24, RPL26L1, RPL27, RPL27A, RPL28, RPL29, RPL3, RPL30, RPL31, RPL32, RPL35, RPL35A, RPL36, RPL37A, RPL38, RPL4, RPL5, RPL6, RPL7, RPL7A, RPL8, RPL9, RPLP0, RPLP1, RPLP2, RPN2, RPS10, RPS11, RPS13, RPS14, RPS15, RPS15A, RPS16, RPS17, RPS18, RPS19, RPS2, RPS20, RPS21, RPS23, RPS24, RPS25, RPS26, RPS27, RPS28, RPS29, RPS3, RPS3A, RPS4X, RPS4Y1, RPS5, RPS6, RPS7, RPS8, RPS9, RPSA, RRBP1, RRP1B, RSL1D1, RTCB, RTRAF, RUVBL2, SAFB, SAFB2, SCYL2, SERBP1, SF1, SF3B1, SF3B2, SF3B3, SFPQ, SKP1, SLC25A13, SLC25A3, SLC25A5, SLC25A6, SMARCA5, SMC3, SMN1, SNRNP200, SNRNP40, SNRPA, SNRPA1, SNRPB, SNRPB2, SNRPD1, SNRPD2, SNRPD3, SNRPE, SNU13, SOX2, SRPRB, SRSF1, SRSF10, SRSF12, SRSF2, SRSF5, SRSF6, SRSF7, SRSF9, SSBP1, SSRP1, STAU1, STAU2, STOML2, STRBP, SUB1, SUPT16H, SYNCRIP, TAF15, TARDBP, TIA1, TIAL1, TMPO, TNRC6A, TOP1, TOP1MT, TOP2A, TOP2B, TRA2A, TRA2B, TRIM28, TRMT1L, TSLIG3A, TSLIG3B, TSPYL5, TUBA1C, TUBB, TUBB2B, TUBB4B, U2AF2, UBA52, UBAP2L, UBTF, UPF1, VIM, WDR5, XRCC5, XRCC6, XRN1, XRN2, YBX1, YBX3, YLPM1, YME1L1, YTHDF1, YTHDF2, YTHDF3, ZCCHC3, ZCCHC8, ZFR, ZIC2, ZNF326, ZNF608, ZNF609, ZNF622

Column: 41587_2023_1737_MOESM3_ESM.xlsx-MRC5_cells-Gene_Symbol
Genes (522): ABCD3, ABCF1, ABLIM3, ACTA2, ACTG1, ACTL6A, ACTN2, ACTN4, ADAR, ADARB1, AGO1, AGO2, AGO3, AIFM1, AKAP8, AKAP8L, ALYREF, ANPEP, ANXA2, AP1B1, AP2A1, AP2A2, AP2B1, AP3D1, APOBEC3A, APOBEC3B, ASPH, ATAD3A, ATXN2, BAG2, BAG4, BMP2K, BTF3, C11orf98, CALD1, CAPRIN1, CAVIN1, CAVIN2, CAVIN3, CCDC80, CD44, CD59, CDC42, CELF1, CFL1, CHLSN, CHMP2A, CIRBP, CIZ1, CKAP4, CLINT1, CLTC, CNN1, CNN3, COL12A1, COL1A1, COL1A2, COL6A1, COL6A2, COL6A3, COPG1, CORO1C, CPEB3, CPEB4, CPNE2, CPNE3, CTNND1, DARS1, DAZAP1, DBN1, DDOST, DDX1, DDX17, DDX21, DDX39A, DDX3X, DDX3Y, DDX49, DDX5, DDX50, DDX52, DDX6, DEK, DES, DGCR8, DHX15, DHX29, DHX30, DHX36, DHX9, DNAJA2, DNAJA3, DNAJC13, EDF1, EEF1A1, EEF1B2, EEF1D, EEF1G, EEF2, EIF3A, EIF3B, EIF3C, EIF3E, EIF3F, EIF3G, EIF3K, EIF3L, EIF4A2, EIF4A3, EIF4G1, EIF4G2, EIF4G3, EIF6, ELAVL1, ELAVL4, EMD, ENO1, EPRS1, ERLIN1, EWSR1, FAM120A, FARP1, FAU, FLNA, FLNB, FLNC, FMR1, FN1, FNDC3B, FUBP1, FUBP3, FUS, FXR1, FXR2, G3BP1, G3BP2, GAPDH, GCN1, GIGYF2, GNAI2, GNAI3, GNB2, GNG12, GRWD1, GSN, GTPBP4, H1-1, H1-2, H1-5, H2AC12, H2AX, H2AZ2, H2BC3, H2BC9, H4C1, HACD3, HBA1, HBB, HDLBP, HELZ, HNRNPA0, HNRNPA1, HNRNPA1L2, HNRNPA2B1, HNRNPA3, HNRNPAB, HNRNPC, HNRNPCL2, HNRNPD, HNRNPDL, HNRNPF, HNRNPH1, HNRNPH2, HNRNPH3, HNRNPK, HNRNPL, HNRNPM, HNRNPR, HNRNPU, HNRNPUL1, HNRNPUL2, HP1BP3, HSPA1L, HSPA2, HSPA5, HSPA8, HSPD1, IARS1, IFI16, IGF2BP1, IGF2BP2, IGF2BP3, ILF2, ILF3, IMMT, INA, IQGAP1, IQGAP3, KANK2, KHDRBS1, KHDRBS3, KHSRP, KPNA2, KPNB1, KRTCAP2, LACTB, LARP1, LARP4, LARP4B, LENG8, LGALS1, LIMA1, LMNA, LMO7, LRRC59, LSM12, LSM3, MAGOH, MAP1A, MAP1B, MATR3, MED1, MED14, MED15, MED16, MED18, MED20, MED23, MED24, MEST, MEX3A, MFGE8, MGST3, MOV10, MSI2, MTREX, MVP, MYBBP1A, MYEF2, MYH10, MYH9, MYL12A, MYL6, MYL9, MYO1C, NACA, NAT10, NCBP1, NDUFA10, NEXN, NFIC, NONO, NPM1, NR2F2, NT5E, NUCLEOLIN, NUDT21, NUP214, NUP62, NUP88, NUP98, OTUD4, P4HB, PA2G4, PABPC1, PABPC1L2A, PABPC4, PCBP1, PCBP2, PCID2, PDLIM7, PGAM5, PHB1, PHB2, PICALM, PLEC, PLOD1, PLOD3, POLR2A, POLR2B, POLR2C, POLR2D, POLR2E, POLR2G, POLR2H, POLR2I, POLR2J2, PPIB, PPP1CA, PPP1CC, PRDX2, PRKDC, PRKRA, PRPF19, PRPH, PRRC2C, PRSS2, PRSS3, PSPC1, PTBP1, PTDSS1, PUF60, PUM1, PUM2, PUM3, PURA, PURB, RACK1, RAE1, RAI14, RALY, RARS1, RBFOX1, RBFOX2, RBFOX3, RBM14, RBM3, RBM4, RBM4B, RBM6, RBM7, RBMS1, RBMS2, RBMS3, RBMX, RBMXL1, RC3H2, RNPS1, RPL10, RPL10A, RPL10L, RPL11, RPL12, RPL13, RPL13A, RPL14, RPL15, RPL17, RPL18, RPL18A, RPL19, RPL21, RPL22, RPL22L1, RPL23, RPL23A, RPL24, RPL26, RPL26L1, RPL27, RPL27A, RPL28, RPL29, RPL3, RPL30, RPL31, RPL32, RPL34, RPL35, RPL35A, RPL36, RPL36AL, RPL37A, RPL38, RPL4, RPL5, RPL6, RPL7, RPL7A, RPL8, RPL9, RPLP0, RPLP1, RPLP2, RPN1, RPN2, RPS10, RPS11, RPS12, RPS13, RPS14, RPS15, RPS15A, RPS16, RPS17, RPS18, RPS19, RPS2, RPS20, RPS21, RPS23, RPS24, RPS25, RPS26, RPS27, RPS27L, RPS28, RPS29, RPS3, RPS3A, RPS4X, RPS4Y1, RPS5, RPS6, RPS7, RPS8, RPS9, RPSA, RRBP1, RSL1D1, RTCB, RTRAF, SAFB, SCAF8, SCYL2, SEC16A, SEC61A1, SEC61B, SEC61G, SEPTIN7, SEPTIN9, SERBP1, SERPINH1, SF1, SF3B1, SF3B2, SF3B3, SF3B4, SF3B6, SFPQ, SKIC8, SLC25A3, SLC25A6, SMARCB1, SMARCC2, SNAP91, SNRNP70, SNRPA1, SNRPB, SNRPB2, SNRPD1, SNRPD2, SNRPD3, SNRPE, SNRPF, SPATS2L, SRP14, SRP68, SRP9, SRPRA, SRPRB, SRSF1, SRSF10, SRSF12, SRSF3, SRSF7, SRSF9, SSR1, SSR3, SSR4, SSRP1, STAU1, STAU2, STOM, STOML2, STT3B, SUB1, SUN2, SYMPK, SYNCRIP, TAF15, TARDBP, TENT2, TGM2, THBS1, THY1, TIA1, TIAL1, TIMP3, TMEM214, TMPO, TNRC6A, TOP1, TOP1MT, TOP2A, TPM1, TPM2, TPM4, TRA2A, TRA2B, TSLIG3A, TSLIG3B, TUBA1C, TUBB, TUBB2B, TUBB4B, U2AF2, UBA52, UBAP2, UBAP2L, UPF1, USP10, VCP, VDAC1, VDAC2, VIM, XRCC5, XRCC6, XRN1, XRN2, YBX1, YBX3, YLPM1, YTHDF1, YTHDF2, YTHDF3, ZC3H7B, ZCCHC24, ZCCHC3, ZCCHC8, ZFR, ZNF326
